Source: Rummagene, which extracts columns of genes from supplementary tables. Genes are given as human symbols even where the study used another organism, and not in the table's order.

Genes (11): ALKBH5, FTO, IGF2BP1, IGF2BP2, METTL14, METTL3, WTAP, YTHDC2, YTHDF1, YTHDF2, YTHDF3
Column: 41420_2024_Article_2092.nxml-Table_1-m6A_regulator

Paper: PMC11271487
